Paper: PMC5122016
Source: Rummagene, which extracts columns of genes from supplementary tables. Genes are given as human symbols even where the study used another organism, and not in the table's order.

Column: 12864_2016_3300_MOESM10_ESM.xls-Additional_file_10-Additional_file_10_Accuracy_outliers
Genes (1181): TOX, KNG1, SRRM4, LMAN2L, MANEA, FAM234B, AFF2, MARCKS, HIRA, FAM184B, MEF2D, RPS12, TACSTD2, TMEM108, PITHD1, ANKRD30BL, MAGED4B, CSTF3, MRPL14, TRIM27, SERPINE1, AIP, SLC30A1, DSCAM, OR51I1, TENM1, SNCG, EPB41L4B, NDUFS7, FAM76A, POLD3, PROX1, HFE, FAM47E, APOE, ARHGDIG, JAML, TMEM170B, AKAP11, MRPL30, TRPM8, KIAA1328, PIGL, RTEL1, PRRC2A, CCDC12, OMA1, PCDH19, SMYD5, AKTIP, NEXMIF, COL28A1, ATP5MC3, SEC63, ZNF845, C2, CBL, LMAN1L, COL4A4, MT1X, JCAD, ZNF280B, MAP1B, NAV1, TENT5A, RPS16, TMEM35B, H4C2, GATAD2B, DBNDD2, IZUMO4, H3C12, MLLT1, RAB33B, EP400, POLR2J2, AMY2B, NECAB1, KLF6, DNAJB6, NEUROD1, MRPL57, FAM107A, EPCAM, NOMO2, SMC1A, PEX16, MRPL54, RAPH1, GATA2, NR4A2, TPRG1L, MYO16, ITGBL1, LRRC75A, BAG4, FKBP8, KSR2, ONECUT2, SF3A2, NDUFS5, NCOA6, RFC2, RPS27A, NOMO3, AGAP4, MTX1, CYYR1, GABRA4, MAFB, ZNF275, IL17D, EGFL7, HES4, SOX9, EIF3K, SNTB2, DIAPH2, COMTD1, WDR18, FAM133A, MINK1, NMI, KLRC3, LTF, HMOX2, ATN1, APBA2, FBXO40, FAM156A, CDCP1, CSK, TMED1, H3C13, RBM25, SBK1, IFI30, YWHAG, TBC1D3F, KRT17, NME1-NME2, GFOD1, CAMK2N1, CPTP, BECN1, GFRA1, PYURF, ZNF230, PSMB9, KAT6B, HYI, SHH, NRXN3, KCNH7, CRTC3, NDUFA13, CLEC3B, SPSB3, HEPACAM, KCNG3, HAGH, MGAT4B, RAB39B, CEACAM5, PAPPA, DSP, NXF3, TOB1, TRAM2, SERINC5, PPP1R35, AGO1, MAST3, IRF2BP1, RHOXF2, RPS26, RASD1, SYNC, NSMF, PPP2R5E, PCIF1, MRPL38, SGPL1, SLC13A3, YDJC, NOL4L, RASAL2, GOLGA6L9, HGS, JOSD2, CWC27, KMT2C, NPNT, NDUFAB1, FOXC1, TMEM130, SACS, A1BG, RUBCN, CDC26, AKAP9, CD4, PRKCSH, NEMP2, GNB2, PNN, NFIB, ZNF84, ZNF326, CBX7, CD58, SHISA9, TRIM24, CREBBP, BCL2L2-PABPN1, TDRD6, TKT, MRPL12, SLC52A2, PDLIM1, BAX, H1-4, TET1, CCDC170, PRPF38B, DHRS13, GAGE2E, CENPC, MAGEA2B, ABHD12, CACNA2D2, CRABP1, FLACC1, SESN3, RTL5, RFX7, CCND2, PCLO, SULT1A3, CHKB, H4C5, TMEM141, OPA3, FSCN1, SLC24A3, RABGEF1, VPS52, SSR1, MID1IP1, BLOC1S3, YWHAB, SMIM1, NACC1, RING1, KIF5A, H3C2, RTL10, AMDHD2, STUB1, MAPK11, VANGL2, KLHL15, S100A4, RNF44, LGALS9, SPEN, RNF38, ASTN2, PCBP1, SCUBE3, PNMA6A, CHST2, MKKS, PRELP, ITGB6, MAF, TAB3, ZNF165, ARL6IP4, CREB3L2, CFAP119, TRIM3, FTH1, NR4A3, NKAPL, FUOM, NBPF8, CELSR2, MBD6, CCAR1, TOP1, UPF3B, PRRG4, RAB22A, MKX, EGFL8, MPZL3, ACTR2, EP300, BRPF1, SLC7A1, KCNB1, B4GALT1, CCDC7, SRCAP, DEMA1, H3C11, H4C3, ABLIM1, H2AC12, PPIB, SERF1B, ZBTB7A, MRPL20, H4C9, POMK, FOSB, VDR, RNF220, TPGS1, EGR3, ZFHX4, PRODH, NCAPG2, FXYD1, CACNG3, ETFA, EBF1, GPRC5A, C11orf96, CLASP1, CPT1B, DICER1, H2BC3, MAGEA2, PRICKLE2, TTF1, GRAMD1B, CLIP3, EN2, IGSF22, GLIS2, ZNF45, IRS1, GNAO1, BICC1, IER2, MRPL3, CCDC90B, GLRX2, INSR, BHLHE22, MARCHF4, PAXX, CYB5R3, OPTN, PGR, SNRPF, PAN3, ZMIZ1, FUZ, ZIC5, BRD10, CCSER1, SOCS7, SLC39A3, FSIP2, H3C7, CACUL1, CCDC107, DSTYK, RPS6KA4, FREM2, NCKAP5, WIPF2, TMEM245, SLITRK4, RTN4RL1, PKP3, RAMACL, IQCJ-SCHIP1, H2AC13, NEURL4, GTF2H4, RBPMS2, SNURF, AFF1, HBA1, RCAN3, H2AC15, CENPT, ANKRD12, INSYN1, GEM, NUDT19, CCDC85B, ZNF208, MMGT1, ZNF554, PFN2, PTCD2, C6orf62, WHR1, ENAH, SEC16A, STN1, MPG, RPRD2, NBPF11, MIA2, MAFK, RAB3B, HNRNPA1L3, DOCK3, NR1D1, H4C12, MUC16, H4C8, CACNG8, MORC4, POLR2J3, PCDH17, PPP1R16A, BLTP3A, ZNF410, EEF1B2, MRFAP1, TESC, EIF4E3, CCDC106, ANP32B, IRF2BPL, MON1B, PABIR3, PIGF, FRK, HEY2, IGF2, TIMM17B, KLHL17, DDI2, HCFC1, CELF4, H2AC14, PATL1, ARFGEF3, FUT9, NANOS1, NUP62, AGAP5, CADM4, MAN1A2, ADAP1, BPIFB2, SLC24A2, TMEM154, NFIA, SLC31A2, AIF1L, FHIP2B, AIF1, ABCC3, GLRB, H2AC11, BEX4, TXNL4A, GNB4, CMIP, PHIP, NALF1, ADAMTSL3, ZNF570, OGFOD2, DAG1, PTAFR, CLSTN2, MAG, PAIP2B, NPIPB5, ITGB3BP, TLK1, SULT4A1, ZMAT1, CEP126, LATS1, H2BC26, BRI3BP, ARL17A, SNRNP200, ARHGAP35, CCDC22, TELO2, TMEM198, UQCRC1, RGL2, ZNF248, ADGRE2, CNTFR, TMEM45A, NFAT5, KISS1R, TRIM14, IPMK, MIB2, PRRT1, TRIM26, NEUROD2, PARVG, DGKI, PLAAT1, DOC2B, FAM156B, NBEA, NFIC, HEG1, H2AC4, SYNPO, MIDEAS, RBM43, BBS1, BAG3, ATP1B2, EIF4E1B, PRAG1, RASGRP3, FEZ2, TMEM33, KIFC1, TAF3, RBM34, PHC2, MXRA5, SLC7A2, PURA, HAPLN4, SLC30A7, ADAM17, PTPN20, CXCL14, EMC6, SP2, RAC3, SPAG5, EYA1, SPC25, PODXL2, ANKDD1A, IRAK3, ALKBH7, MEX3A, FRMD5, PAQR4, COL9A2, CALY, PAQR6, CBX5, RPL17, ABHD8, FOXJ2, MCRS1, RARRES2, RWDD1, MAP1LC3A, H2BC13, KRT10, SREK1IP1, ENDOG, MIF, SCAF4, CHAMP1, EIF3C, HSPBAP1, ALOX5AP, SYT6, NUDT4B, AMN1, RPS9, RAVER1, PGGHG, DNAJC3, CYP51A1, UBE2R2, H2AC16, CYP2U1, PIGM, PLXNA4, NF1, NLRC3, SEMA6B, DPP7, HSPE1, AKAP8L, DDX39B, FRMD8, FOXP4, ARL3, DPYSL4, PLA1A, XAB2, RNASE4, KIAA1549, NPTX1, EPHA6, MIDN, AGO3, NPPB, IKZF4, BICRAL, ATF6B, VPS53, PDF, SSBP4, ABHD16A, PCP4, PRLR, CDK6, IFIT2, ARID1A, EIF4EBP2, KIFC2, ARID5B, ADAMTS5, RTF1, AP1S1, HNRNPH3, MROH1, RNF215, SERTAD2, MTPAP, ZC3H6, C4orf36, FRMPD4, TM9SF1, ABCB6, PINK1, AK1, AXL, LRRFIP1, DNAH10, ZNF284, EIF2S2, EIF5B, RRP15, ABCA13, SNX5, H3-3A, CCDC142, RASL10B, ANKRD6, SOBP, RPL34, NAP1L2, UPK3BL1, MRPL53, TOMM7, NHSL1, APOB, DNAJC14, SULT1A4, MMP28, LDOC1, CDK10, BIN1, ZFP36L2, ITGA4, SHISA2, NAXD, TET2, TRABD, BRD4, ANP32E, CLCA4, CPT1C, RAMP3, CCDC88A, BOLA2B, SCN8A, TGIF1, SLC27A4, ZNF124, KAT5, TERB1, TAP1, WDPCP, PPP6C, CCL5, ZFHX2, LSAMP, RAB3C, NPIPB3, NTHL1, PIP4K2A, TMEM278, ZBED3, H3C4, SLC45A2, ZSWIM6, FBXO30, DNMBP, ZBTB37, BROX, PDIA2, BSN, KCNAB2, VILL, LZTR1, PTX3, RAB39A, NMNAT2, EXPH5, TMTC3, MDFI, RNF123, H2BC11, TUBA1B, ACADS, KPNA6, IRS2, PPP1R14B, RUNX1T1, SERPINB9, INO80D, LIMS2, CLVS2, SEMA5A, POLR3H, TSHZ2, HNRNPA2B1, MSH5, PDE5A, FEN1, RDX, ZNF528, CSPP1, SERP1, GLI3, LAPTM4A, ZNF483, MAP1A, SASH3, DENND1C, NRSN2, SLCO3A1, IL1B, BGN, PBX2, SMAD9, WIPF3, BCAS4, ENPP5, SMG7, PSMB7, ACKR1, MARS2, STOX2, CAMK1, DYRK4, TSPAN15, SLC22A31, POU5F1, DNASE2, GBA2, TNRC6B, PFDN6, ATP5F1E, ZNF26, COL26A1, ARL4C, NUDT3, SNAP29, PLPPR3, MXD1, MUC5B, SLC26A2, APOL4, TSC1, DUSP8, HPCAL1, NUDT10, TBC1D8B, PICK1, MUC5AC, PRTG, H1-2, PGM2L1, S1PR2, PAM16, TTN, FBXL7, RPL21, FITM2, NUFIP2, RIMOC1, BCL2, TSSC4, PHEX, COX6C, SRRM2, EBPL, GSTM2, NDRG3, NPM3, GTF2H5, SNX27, VCPIP1, SOX11, BOP1, KRABD3, NR2F2, WWTR1, AGPAT2, ATAT1, JUN, RGPD8, TUBB, CSTB, KIF5B, PDLIM7, RPP25L, DHFR, CHD7, H3C15, LDB1, MOCS1, PLEKHN1, DTX1, H3C3, UHMK1, NHS, MKI67, CENPB, CCBE1, SRF, CSNK2B, CXCL2, HBA2, GCSH, GPX7, PHLDB1, PPP1R18, GABBR1, DIMT1, ASXL2, ZNF708, NOL9, RTF2, TRIM73, ATF5, H4C4, UBQLN2, MS4A1, CASP2, FAM222B, NSRP1, PTEN, HGH1, DCP1A, PRIMA1, HLA-C, PKMYT1, TXNDC5, SCIMP, MRPL51, MAPK14, SLC30A4, NUDT22, ISOC2, SEPHS2, NME2, NEXN, FRMPD1, ANKRD9, RTN1, UBN2, H2BC14, NAPRT, RSKR, CWC22, NBPF9, MAGEA11, MAGEC1, GABBR2, HEXIM1, DRAP1, MAPKBP1, NEDD4, H3C8, CACNB2, H2AC18, LRRIQ1, CDC42SE1, ANAPC2, TULP4, PPTC7, PALS1, TOP3B, GATA3, CD68, LMTK1, FAM171B, MLLT11, TMEM8B, RC3H1, PARD6B, PKN1, PAK2, HIC2, MAP7D2, HMGN5, MYOF, CHP1, PTPRJ, FKBP5, IGFBP2, NUDT8, ZNHIT6, USP51, ELAPOR1, WASF2, RELL2, H2BC9, BRPF3, H3C1, RPL39, NIPBL, ZNF280C, LY6H, TRERF1, MINDY2, H1-10, AAAS, ALKBH6, TENT5C, HSP90AA1, IRX3, IGSF8, AP2A1, TP53INP2, IGF1, COQ8B, PRMT2IP, USF3, CMYA5, MPHOSPH8, PIN4, IDH3A, VKORC1L1, GABPB2, HSPA5, H4C11, WBP11, ZNG1F, DDT, SPAG4, BACC1, FIGN, FDX2, C1QTNF4, GTF3C4, ZNF525, SENP3, PIP5K1A, ZNF768, SPANXC, EPAS1, MED31, ETNK1, SRGAP1, ARF5, LCLAT1, NDOR1, CD2BP2, PMEPA1, H2AC17, TVP23C-CDRT4, SLITRK2, ERG28, COBLL1, GLYCTK, PPM1K, HNRNPA3, PSENEN, PHACTR4, TZMP1, HS3ST3B1, KCTD12, ZDBF2, TENT4B, H4C6, CPLX3, CTSZ, RNF168, ATRX, RAB7A, SUFU, POU2F1, MTCL2, THAP7, GPR155, SETD1B, PDK3, BCL11B, SMN1, AMPH, PACSIN3, MRO, FAM163B, NEFM, HNRNPUL2, H2BC15, TEDC2, DYNLT2B, ATL3, BPTF, PEBP1, ZNF653, PTER, PLEK, CDC25B, GUCA1B, H2BC5, AAK1, SLC9A7, APOD, RPS18, SPIN4, SPTBN2, SMC2, ISG15, KCNH1, TOB2, ZBTB4, DCAF15, TVP23C, C1QL3, ZNF318, ARX, CSNK1A1, HOMER3, KMT2D, NOPCHAP1, NOVA2, MDP1, CCHCR1, AGO2, SGCD, TRIM28, PDCD7, RCOR1, C14orf132, RASA4, HIPK1, VPS51, ACAD11, H2AC20, PKDCC, ST8SIA3, GRIN2B, SRSF6, ATXN7, GDAP2, PTBP3, LSM3, ADPRS, WDR27, XDH, GPR83, RNF31, ADAMTS10, BMPR2, GRM5, PEX10, CTNNA3, H2AC7, MCRIP2, ATP6V1G2, MTMR8, RASEF, PCP2, RPS17, SFT2D2, NOLC1, TNFSF13B, H2AC25, ZFP36L1, AS3MT, E2F3, MAD2L2, PLAGL2, HIVEP3, MTSS2, GMPPB, ZNF703, SEC62, NDUFA1, H2BC17, TUBA1A, TIMP2, MDH2, MYO10, NFATC2, ARID2, DNAH8, PAG1, PPAN, PCDHGC4, C3orf62, DUSP26, NHLRC2, CCDC6, PLEKHM2, PAK5, EMX2, MYADM, PRDM2, GET4, RAP2B, LHX1, ZC3H13, IGDCC4, PARM1, TMEM131, H3C10, ATAD5, EYA3, XRCC2, OAZ3, TET3, CELF2, RYR2, TMUB1, H4C1, EOLA2, RAG1, HIPK2, STARD9, H4C13, ELK4, SAP130, H2AC8, EEF1D, LAMP5, MIMS2, SPRY4, EFNA5, PAFAH1B2, FADD, PRKAA2, PLA2G6, VAV1, CAMK1D, MAPK1IP1L, FKBPL, CCNI, H4C16, NPHP1, EEF1G, PXDN, FAM171A2, ATG4D, GABARAP, APC, BCKDHA, UCP2, JMY, RUSF1, MTFP1, LRP3, LY96, EGR1, TMEM200A, H1-5, ENTPD1, KRAS, SOX4, NUTF2, SBNO1, ABCA12, TUBGCP4, TM6SF1, CCDC34

Column: 12864_2016_3300_MOESM9_ESM.xls-Additional_file_9-Additional_file_9_Gene_precision_outliers
Genes (836): HARS2, ULK4, HMGN2, ZNF426, POLR2J, PIK3CB, SPOPL, HERPUD1, PIM3, ZNF431, DNM1L, HEPH, POLR3G, APLP1, LANCL1, ADCY3, PELI1, TMEM256, CDK5, FNIP1, ALG9, METTL16, TMEM38B, DNTTIP2, GTF2B, AP5S1, C21orf91, ZSWIM6, GNB4, ADGRL1, GABPB2, MED1, TMA7, ARHGEF40, SMPD1, HGD, GPI, ST13, SINHCAF, UGP2, RPS11, CLK3, OSBP, LANCL2, NDUFS1, SNCB, FUCA1, MDGA2, RPL35, RPS26, RPS13, MATCAP2, ZNF483, MAVS, DCAF4, POLR3C, RASAL1, SNCG, UPRT, SRRM1, SCO1, GPATCH3, DDX6, RPS6KA1, KCNS2, PFKFB2, EPHA4, GOLT1B, CHCHD1, TRIM28, MT1E, CNEP1R1, NPTN, DUSP6, DDX5, SSR4, XPOT, MRPS10, FBXW7, NPIPB5, BAX, MRPL46, ZNF776, PPP3CB, SLC25A42, ABCC9, TSEN2, EHD4, RBBP9, CHCHD10, RPS14, HIRIP3, NDRG3, INTS13, ABHD17B, MRPL41, DNAJC13, DNAJB11, GBP2, RPL32, OCEL1, ZNF436, DHX34, ALPK1, TRA2A, CST3, CYP46A1, STX2, VAMP1, VTI1A, SYCP2, ZNF124, GPATCH4, CEP76, GALK1, COBL, ACSM3, ZNF17, ZNF594, ARMCX6, PCP2, TMEM63B, SNAPC3, PRMT9, EEF1AKMT2, CLSTN3, STX1A, EDEM3, CMTR1, AMT, EIF5, RAB1B, DCAF17, PRRC2B, FBXO3, CAB39L, RIOK3, R3HDM4, RPL39, FRMD4B, CLIP3, TCF7, IGFBP2, EIF3C, PDPR, TMEM64, SLC35D4, EXOC6B, MYC, TAFA5, TMEM186, SZT2, CAMK2D, MYDGF, FHL1, MOK, WDR91, NCOA1, PIGU, NDUFB4, RAD51C, RHOV, PDCD2, NUP62, ST7L, SP3, CYB5B, BRD2, ZNF605, UCK2, OGFOD1, MON2, DCT, RHOBTB2, HIPK2, GMEB1, MOAP1, MYH9, NEFL, GTF2E2, PRIMPOL, SPRYD4, RPL17, RPL26, ZBTB26, PEX11B, ZDHHC16, GNA13, SNX16, SHISA9, H2AZ2, HDAC4, TXNDC15, PRORP, TCAF1, TMEM62, PTGR3, DYNLRB1, GPR85, GUCD1, RPL21, MTERF2, WRNIP1, TBC1D24, RAB10, SH3GLB2, CHN1, IL13RA1, PAMR1, FABP5, SPHK2, PRRC2A, NAPA, TRAPPC1, GNAO1, PEBP1, DPP8, RPL24, PNMA3, RPL35A, ATP5PD, CLVS1, GBA1, PYURF, YAE1, PRPF8, TMEM44, P2RY11, TBC1D17, RPS10, RAPGEF3, TM9SF1, RPS28, PHGDH, ELMOD2, RDH13, COQ7, SNX11, GPLD1, PGAP6, RBM38, CARNMT1, CYBB, PCCB, RPL4, IGFBP3, DDRGK1, ARL6IP4, KLHDC1, GCAT, PABPN1, SSBP4, TMEM260, HMGXB4, REEP5, SLC9A7, PHPT1, YBEY, USP9X, ATP7A, HNRNPDL, ZNF354B, ACP5, KIAA0319, H3-3A, C8orf58, BCL2, ELL, CKAP2, EIF4B, RAB11B, TXNIP, PPP1R12A, RPL11, ZNF10, RPSA2, APOD, NEK10, KLHL28, SF3B6, MTMR3, NDUFC1, ZNF419, HNRNPC, PEX1, PPARG, LONRF1, YAP1, ZNF45, ATG7, JMJD8, ATP6V1G1, LMTK1, CDKL3, RNF185, PGGT1B, SERINC1, LGALS3, FBXL3, PNPLA2, PGAM1, ZNF844, CDC42, YES1, FAM111A, ANXA7, POLR3E, VPS33B, ASB13, KLHDC8B, ANKRD36, TMEM216, UCHL1, SCML2, ELP2, KCTD17, CALM3, QSOX2, TDRKH, CTNNB1, TTC9C, TM2D3, DMAP1, F10, PPP6R2, SLC9B2, EMG1, ZNF638, SIPA1L2, LSM12, COX6A1, DBI, SFT2D1, COX7A2, LIN7A, PNN, METTL1, HECTD4, SNX9, UST, MRPL11, HBG1, TSPAN15, NUDCD1, GRK6, ADM, RNF11, RPP21, NRGN, ZNF737, ENPP2, DIRAS2, PCBP1, LAMB2, PCSK6, SCRN1, CPNE1, USP46, ANKRD36B, DNMT3A, USP1, DCTN5, BBS10, MIF, UBL5, RNF43, TUBB, ZNF148, NKX6-2, DUSP9, ATP6V0E2, CDC42SE1, ARHGEF12, SOX6, CCNB1IP1, MOB1B, KLHDC9, AKR1C1, RDH14, C18orf32, MORN1, CKS2, OBSCN, NBEAL1, LEPR, VRK2, C9orf72, PIP5KL1, SNRNP70, RPS19, HLA-DPB1, ZNF586, PNPLA6, NME1-NME2, KLHL8, ANAPC7, GCC1, KLF12, IFITM3, SNRPG, SRCAP, RGN, MYO5C, ABI1, FTL, TOP3B, OST4, TGFB2, NBPF1, IFTAP, TAF4B, MED14, PTPRB, SMPD2, SLC4A2, TCHP, TXN, YIPF3, ZNF711, EIF2B2, STK36, HBA2, BAZ2A, TIGD7, HPS6, ZNF317, SLC6A17, PLAT, ISCA2, ZNF726, LRP4, RIMS2, RPL18A, SELENOW, MT1X, NISCH, ZPR1, SERINC3, RPS27, TAF7, PSME3, ZNF234, C1S, JUND, DMPK, UBC, ZNF510, ZNF48, SRP54, HIPK3, TRIM32, VPS26A, LYN, HBG2, ZNF219, NPIPB3, DNAAF11, C5, RPL34, DDX18, HMGA1, ZNF780B, ADORA3, SGTA, DNAJC19, PSMD14, UBE2C, ATXN2, FSAF1, C3orf80, DSG2, PPP1R9A, SLC14A1, S100A11, HLTF, PTPRN, EEF1G, GABARAPL2, CTBP1, PPP1R11, RIC8B, ZYX, SOD2, ITM2B, AFAP1L2, WDR36, TSR1, NEK1, VPS54, RNF150, WDPCP, GATAD2B, ZNF536, BAG5, MAP1LC3A, UQCRB, HSPBP1, APOE, PARP6, CBFB, SETX, RPS6KC1, BNIP2, PTPN13, C22orf39, MRPL53, PARD3, CCNT1, PIP4K2A, HECTD2, JUNB, NUBPL, PBX2, ZNF525, NLRP1, ADCY6, TGOLN2, RFFL, TP53INP2, WWTR1, COA3, SNTA1, OTUB1, TRMT2A, DICER1, ZC3H10, FITM2, CDHR3, STT3A, REV1, ZC3HC1, ELP4, P3H2, SGK2, SULF1, PSAT1, NDRG1, C2CD5, FAM53C, ZNF101, NBPF14, TOPORS, COG2, ESS2, NDFIP1, RPL36A, ABHD8, MRPL37, GMPS, USP24, RNF187, FRS2, RPL8, TSPAN4, TYW1B, RABL3, EGLN3, CBS, HENMT1, RPS6, CNTFR, CDK5RAP1, SNRPA, KDELR1, ZNF345, ZNF639, YWHAH, DMWD, CDC42BPB, GNAI3, FEM1C, LYRM2, DNAJC7, ZNF816, SLC7A2, RCBTB2, CBR4, ZNF627, TECPR1, SEPTIN3, HLA-C, OSBPL5, SPIRE1, STAU1, PCSK1N, ALG2, SLC29A1, KDELR2, ARL6IP6, ANAPC1, SLC8A2, GPRIN1, SRSF7, PCSK5, KATNIP, RPS3A, PMS2, ZNF700, ANKS1A, UBP1, FRAT2, AP2A1, ZNF224, POLR2G, PCBP2, HES1, H3C2, NPIPB4, DCAF13, KIAA0753, PPDPF, CTPS1, CDC20, RPL22, ARID1B, ZDHHC23, SNCAIP, AGMAT, ATP5PF, SPRY4, NCOR2, KLHL2, VPS26C, ABHD6, ZC3H7A, PIGF, CADM1, ZNF358, CHUK, SERPINH1, FBXO34, MAGOH, SPICE1, PPP1R3C, DAAM1, TLCD4, UQCR11, CCDC85B, FAM161B, VAMP2, SNX30, NOMO2, ACTR3, SSU72, H1-4, GPX1, OLFM3, POLR2J3, NRIP3, DTD2, CSNK2B, RHOBTB3, GPAM, RAD21, IL17RB, DRAP1, UGT8, ATP13A1, H4C3, CDH23, SGPL1, ERCC8, FAF1, ST6GALNAC4, TTC9B, PPFIA2, ERMARD, WASF1, SRSF11, CCDC149, CYB5R4, NAA38, NECTIN1, PDGFA, ICE1, ABRACL, CNPY3, PPP3CC, IQCB1, ATP5F1E, URGCP, DAZAP2, RLIM, USP12, ZFPM2, ASXL3, NRP1, HNRNPA1L3, HDAC7, ZNF14, EGFL7, ITGAV, RPL18, NR2C2, LACTB, TMSB4X, NPEPPS, TMEM43, MRPL38, EXD2, GNG5, LSG1, LDLRAD3, DTNA, CDCA7, TULP3, MAP7D1, AFG1L, ZNF783, RAB3A, SALL4, TSR3, AP4E1, IFT81, PARK7, TMPO, PLXNC1, ARSD, COCH, SLC30A1, SEMA6D, DYNLT3, MISP, P3H1, ZNF721, FSD1L, BZW2, ZNF274, NT5C3B, AGPS, MANEAL, THAP1, VEPH1, UBA52, GPX8, BAG1, OPN3, ATP5F1D, TNNI2, POLR2L, PRKACA, TTR, UBA3, TOP3A, DNAJB12, CASP6, GPHN, EIF5B, GNG2, PRKAR1B, RNF40, UNC80, TUBA1B, UBXN11, TMEM132B, AKR1B10, STYXL1, PDE6D, HMGB2, ZSCAN9, CPXM1, RPL23A, REEP6, PRR14L, ATP6V1G2, CEP135, EOGT, MNS1, TNRC18, SH3BGRL3, PECR, TPT1, UQCR10, EEF1A2, TRAF7, TP53RK, HSPB1, RPL9, CELF5, SPATA2, CHRDL1, IFT27, ZNF649, MINK1, NDUFA13, TLCD3B, FARS2, RAB7A, ZFP36L1, CALR, NDUFA11, COX16, RBAK, NF1, MAPK8IP3, ABLIM3, TSPAN31, TEFM, STOM, TTYH1, FGF2, SCUBE2, MCPH1, ZNF585A, TXNDC16, AMDHD1, SPINDOC, MBNL1, RPS20, ZNF584, PDE1B, IL1RAP, GLUL, S100A6, RPS15, SEZ6L2, DYRK4, TSTD2, RBFOX2, CFAP97, SUMF1, MGST3, TMEM59L, RPL13A, EIF1B, TUBB4A, CMTM4, SLC25A51, TIGD1, SAMTOR, DIPK1A, PHIP, FRMD5, PTPN9, PRR35, ATP5MC2
